Paper: PMC3638713 (part 24 of 31)
Gene lists read by software from the paper's tables and supplementary files (Rummagene). Names were converted to human gene symbols, whatever the organism studied; row order is not kept.

Column: OTT-6-447-S4.xml.xls-t-test_p-value_threshold_0_05-Unnamed_76
Caption: Health. The fold changes of genes that were upregulated in cancer are also reported (**Supplementary Table 4**)  The fold change of genes that were upregulated in cancer
Genes (1722): CCZ1B, TWIST1, ARHGEF5, GHR, FZD1, NIPAL2, FHL2, ARHGEF2, AP3S2, HKDC1, NMT1, GRIA3, AKR1B10, DENND2B, ANKMY2, ADCY9, PPFIBP2, COL7A1, GPR39, MMP19, SPEG, ALPI, PER1, WNT7B, SMCO4, CDADC1, VPREB3, HERPUD1, RAB31, TRIM32, CTBS, GREM1, HACD2, CRIPT, PAM, BMP1, SLC5A3, ARHGEF17, DOK1, ZCCHC24, BDKRB2, SLC22A17, TCTN1, NT5C2, PODNL1, PLA2G4B, TRIM16, TERF2IP, SUPT20H, CFB, SCNN1A, ID4, DGKI, P3H1, ZNF14, FAM13A, OXSR1, PSAT1, SLC25A42, LEPR, LMO7, ZNF426, SPOP, FOXF2, GNAI1, SEMA3B, SLC12A4, DSE, DDR1, AKIP1, ALG3, ICMT, SH3PXD2A, CLIP3, DUSP10, HOMER2, MOXD1, NGF, RCC1L, CAMK2B, WASF3, CBX4, PLEKHA4, ZNF506, ITM2B, ASAH1, SMYD2, ADM, ITGA7, CAMTA2, ACOX2, OR1F1, KRT33A, FAXDC2, CNPPD1, CTIF, MPZL1, COL11A1, IL11RA, PPY, DYNLT3, ZP3, BAMBI, SPIN2A, BTN2A1, PILRB, CLCC1, MAGED4, COL6A2, COPS7A, FBP2, FGFR1, STAC, RCAN1, GLI2, LDLR, SLC31A2, PARP8, DET1, NAB2, ZNF529, FOXB1, SCAP, HIP1, HOXC5, DHPS, DIP2C, MLLT1, AHSG, AIMP2, ROS1, CSRP2, ZNF395, KLHL27, HBP1, MCCC2, GTF2B, EIF4EBP2, PSPC1, RECK, NINJ2, NAT1, NKX2-5, CD84, DEPP1, GSTA1, REEP1, SLC17A9, TYW1, HDAC5, ZNF135, RCBTB2, SLC2A10, B4GALNT1, JUNB, HSF4, RAB40AL, DMPK, EFHD1, SCRN1, CRISP3, CHST3, LSM5, MALT1, CEBPB, SELENOF, SPART, CBLB, RIPOR2, ISCU, COXFA4, NUP42, ABHD4, BST1, RAB17, UBFD1, GPAA1, GOLGA8A, TPMT, AKR1C2, GOLGA8B, HOXA10, KRT34, POMZP3, HSFX1, BRD4, CCN4, CAMKK2, BAIAP2, UTP14A, TUSC3, SEPTIN11, ALDH3B2, KCNK1, RAB28, RNF216, ALDH7A1, CASP2, SHOC2, CAT, ZNF667, RABGEF1, DZIP1, STBD1, CASP8, PEX6, ARNT2, MLX, MICAL3, ZER1, CACNA1A, CIRSR, FAM149A, SPRY1, YIPF6, STXBP6, NRBF2, FBXO42, SEPHS1, ANXA8, TMEM43, ARID5B, EDF1, ENOX1, SSR1, CYP2E1, ACP1, CDK8, PRKCI, IGFBP2, GPR176, TSPAN13, ARL3, SPAG16, TCTA, BMP8A, DNPEP, EGR3, CADM1, LOXL1, ZKSCAN5, PCCA, TVP23B, MIOS, PCOLCE, ZDHHC17, DYRK3, RNH1, TMEM47, BNIP3, NKX3-1, NDNF, ZNF671, APOBEC3C, AUTS2, MRM2, GYPC, MYLK, RHD, MEOX1, PEX7, TGDS, RXRB, ERCC6, C2orf72, ABCB6, VEGFA, MYL9, SMAD7, MICU2, TRIM17, GPC3, SSPN, ZFAND3, ECM2, RHOQ, CUX1, ERLIN2, RFNG, CTAGE15, TSTD2, KDELR3, ASPN, CTDSPL, ADAMTS5, GRIN1, GOLGA3, CCNL1, C1D, GTF2IRD1, RASA4, KCNK2, LAMP1, HBS1L, COL8A1, ACBD3, IFT20, MFSD1, YIPF2, LARGE1, GPX7, RPL15, IGF2R, RETREG2, DZIP3, DZANK1, EGR2, ABTB2, RDH5, ROR1, PIK3R2, GPR78, IRAK4, RPS6KA2, CDC37L1, SIPA1L1, APTX, SVEP1, EHD3, HTRA1, DXO, KCNAB1, MYO9A, DCUN1D4, FTO, POSTN, VKORC1, GSTM4, GSN, TSR2, PDHB, PATJ, ENPP2, IFT70A, SLC1A1, ERBB4, PML, STS, SLC9D1, RHEB, DNAI4, NR2E3, PLCB2, CYP1B1, N4BP2L1, FZD7, PPP3CB, TGFBI, NR4A1, VPREB1, HSPA12A, POR, PITPNM1, LIF, IFT88, PRLR, ESD, OLFML2B, BET1, ATXN10, DLX2, PRR4, HUWE1, FAIM2, PDCD6, GDF15, GPR107, DNAJC24, CA12, TEX261, CALD1, HAS1, GTF2I, NFIL3, NRSN2, OPLAH, ACVR2A, SERINC1, CAPN11, PLCH2, POLR2J3, SOWAHC, PTGIR, GCOM1, SNX3, TMOD1, SLC4A4, ERGIC3, NPIPB15, EXTL1, RASA3, IDS, MPG, TENT5A, TM2D1, CERS6, ALDH1B1, FOXH1, NEO1, COL3A1, TOM1L1, NDUFB5, DNAJB6, GFPT1, LYRM1, S100A3, ZNF281, PKP4, SYDE1, MRPL57, IL11, C11orf24, HAS2, ISLR, SLC4A3, EML4, TXNDC15, TMEM120B, CPT2, MR1, SUGCT, LIMS2, MICU1, CCPG1, ATP8B2, PHF11, ARHGEF4, WNT5B, HIF1AN, DUSP14, STK17A, NRXN2, MSL1, DNAJB9, ERP29, SDHAF1, ARMH3, FAM20B, CTAGE4, SIAH2, BAHCC1, HSPB3, AKAP10, BHLHE41, CACNA1B, FAM50B, WFDC1, NPIPB3, ABCC3, PHF20, ANTXR1, ERP44, ITGAE, DYNC2I1, P4HTM, SYNDIG1, HSPB2, DNAJC12, CDKN1B, PDX1, DOK4, RXRA, ITGB2, SLC67A1, RUNX1, KPNA3, CTSD, LIG4, GTF3A, RBKS, CDH11, KIFAP3, CDC16, PFDN4, GRSF1, ALDH5A1, LRP3, RER1, ZNF85, ZBTB48, ATP10A, RLIG1, AP2A2, FIP1L1, ARFGEF2, SERPINI1, RAB40C, JMJD6, EXOC3, NQO2, NPTN, TRPS1, STK38, POM121, PSG9, KCTD7, CDKAL1, PCSK1N, SRI, TEAD3, DLX5, GSTM2, TNC, FBN1, ARHGEF10L, LIMCH1, AOPEP, AMOTL2, SCML2, MOCS2, TPM2, FAM8A1, CHPF, POLR2C, POLR2J2, MSX1, NAP1L3, FAM13B, HOXC10, UTP14C, DNAAF8, CDKN1A, CACNA1C, ZNF20, NDUFA6, VAMP1, S1PR2, SLC39A14, PRKCZ, VWA8, RRAD, RNF6, URI1, PPP1R2, NUAK2, CDS1, AACS, ZNF43, CYB5A, TEX2, FOLR1, BRF2, GLS, H2AC6, HSPB6, PRR5, PLXNB2, KIF16B, TRMT11, NTM, UCHL3, UBL3, NTN3, MGAT1, MAP1A, TRIB2, PLEK, ITGB5, ANKRD40CL, HSPB1, ZNF528, MYOM2, LARP6, ARHGEF6, MGMT, IMPA2, USP7, F8, IL1R1, SF3B3, TMEM243, DCTD, MOBP, PTPRN, SBF1, MAGI1, GLRX, CPEB1, LEPROT, MDM2, CD24, CLDN9, TPST2, BSCL2, LSM14B, MMP17, CCT6B, MTHFD2, SAR1B, EFS, TESK1, CDC14B, PSG5, KDELR2, ARFIP1, ZMYM5, AKR1C1, DEPTOR, DPT, PDGFRA, ATP11B, CYTH3, CCDC85B, MID1, EMILIN1, WWOX, BNIP3L, ATRNL1, DSTN, CGREF1, PIGV, LYRM9, TRAK2, FOXD1, ZFY, PDE4A, CASP9, SPIN2B, SCRG1, GADD45GIP1, DNALI1, PKD1, RANBP9, MDFIC, CDH2, PIGP, SNIP1, TIMP1, CADM4, TMEM134, DSPP, CARS2, CRELD1, NPR3, MFF, B4GALT1, SPRED2, DTX3, CARMIL1, PPIC, ITFG1, COL5A1, GHITM, RFTN1, PRDX4, MAP3K8, PRMT2, UNC119B, SEPTIN5, PC, SLC38A2, CUL4A, FABP3, IL6, RABAC1, RCN1, ARHGAP35, NUPR1, NBAS, EIF2S2, FAT1, SGCE, COL6A1, PLBD1, SERTAD2, AHR, SLC49A3, TRIM2, MPC2, INAVA, ABHD6, RNLS, COL8A2, CORIN, CRH, LUM, SLC24A3, TRAPPC2, SUN1, CSPG4, RAD23B, TRAF3IP2, ABCA2, SLC14A1, BDKRB1, PCK2, UCHL1, FN1, EHBP1, COMT, RBM48, ATG5, HOXB2, NRL, FOSL2, ZXDC, PJA1, ENAH, ZNF571, NTF3, TPRA1, RAB1A, KLHL9, TTC23, SLC1A5, WASHC3, KDM4C, SRPK2, RNF10, SEC22B, MPPE1, ACACB, NAGLU, GDF5, PAPSS1, CLEC11A, PRRX1, PITX2, CSF1, TSG101, PDK2, ALDH3A1, LRPAP1, ACTR3B, NR4A2, PIGC, ATP2B1, AGTR1, THBS2, DCUN1D2, SOX9, SUGP2, MED14, PPP2R3A, PREPL, IRX5, P3H4, SH2D4A, ECM1, AMFR, TIMP3, RNASEH1, OLFM1, SNAI2, UNC5B, RCAN2, CTAG1A, FRY, CMKLR1, STK16, ADAMTS1, PID1, SLC25A14, CD300C, EN1, STK38L, SUCLA2, SERPINA1, TENM4, USP15, PGBD3, ADPRM, COL4A1, VDR, C4orf46, CREG1, NFATC3, RAMP1, RCN3, PURA, DNAJC15, HOXC4, PDE4DIP, CORO2B, LGALS3BP, LRP1, ZNF155, ZNF16, RYK, ACSS3, COX6B1, SCNN1D, BBS1, MFGE8, PSD3, KCNAB2, PGM1, DCAF6, SIK2, TBC1D22A, ZNF365, KRT14, SMARCA2, AHNAK, RHOD, BCL7B, MAMLD1, ADARB1, NR4A3, TBX2, IFT38, GTF2H5, PRAF2, TRIM13, SLC25A38, KLHL35, HSD17B6, FKBP10, LMOD1, LCMT2, ERCC5, PSMD5, SLC7A5, TPP2, EIF3F, AKT2, FAM47E, ZNF91, WFS1, PDLIM2, SAP18, MSRB2, TPCN1, ZNF331, THNSL2, ZNF468, SEC61G, UBE2L3, KRT16, ASNS, COL1A1, PCMT1, SCPEP1, COL16A1, ADAMTS2, PLXNA1, NFE2L1, POLD2, ZNF408, GPR68, TIPARP, CHRNA4, TMEM63A, STIMATE, CRTAP, SIX2, GORASP2, OSER1, SEC24D, PTGDS, URGCP, SFRP4, PTPN13, SSH1, STX6, OSMR, COX7A2L, TJAP1, OPTN, FHL1, DRC8, MRPS33, TLL1, ZFP36, CALHM2, JMJD7-PLA2G4B, VSTM4, XPOT, EPHA3, TRPC4, APOE, PSEN2, N4BP2L2, PSKH1, UFM1, SIDT2, COL21A1, C8orf33, RGS9, COL4A2, DLG3, SLC8A1, LIMA1, UBE3A, MBP, SLC12A8, FMNL1, POPDC3, TBC1D19, AMPD2, LMCD1, CLEC3B, JCAD, SLC35A2, GMPPA, ANKZF1, WDTC1, VAX2, MXI1, B3GAT3, YAP1, WNT7A, CHPT1, USP6, PCDHGC3, ALDH3A2, MYO1B, CEBPD, DES, HSPA1B, SERGEF, SLC7A1, ENSA, ALG5, MFAP4, TCTN3, RRAGA, KCTD13, CYB561, PDXK, NRTN, AMPD3, HIF3A, GDE1, SERPINE2, SSTR1, CCL2, SOX1, MED4, SPACA9, PIGB, IGLL5, SETD4, CTAGE8, CCL8, RAB11FIP1, CYB5R1, CRYBB2, KLHL23, TUBB2B, DCN, OBSL1, CERS2, PPFIA4, MECP2, HLA-DMA, BICC1, CCZ1, TMEM59, SEC24A, KRT17, AGPAT1, CD14, ASS1, EPS8L2, BCL2, TXNIP, FECH, PLIN2, ITM2C, PLPP3, ATP6V1B1, MICAL2, CNN3, MAP2K4, TFDP1, CPZ, TSPYL5, IFNGR2, AZI2, NOL3, PRUNE1, LDHA, PTGIS, DARS1, OLFML3, TRA2A, SDC2, DSP, SRF, HEXIM1, GPNMB, TM4SF20, SERINC5, TRIM23, HAPLN1, FGF2, FKBP14, ARHGEF40, DDIT3, FLG, GLT8D2, SRPRB, SATB2, PGM3, CALCOCO1, NDN, MEST, CDC5L, ARB2A, SDHC, COPA, TGFBR1, MFAP5, FAH, NENF, LZTS1, ZFX, FBLN1, WTAP, AK4, WDR41, STK17B, DCTN1, PER2, ASB1, KIZ, BCL2L2, MED12, EMP2, B4GALT2, KDM4B, GP1BB, UBE2I, ZNF467, TIMM10B, FAAH, OGFOD2, PRNP, AGA, ABCA8, CDK19, RAD1, DDR2, PGAP3, NUAK1, PHGDH, ZNF239, ARHGEF9, LIMK2, DBT, COX7A1, IFT140, RNASEL, GOLGA1, TMEM267, PDE4C, COPZ2, METTL1, THRA, GSE1, CYP11A1, PNN, TMEM254, RNF187, COG7, SYNC, CH25H, DLG5, COL1A2, MXD4, CCL5, EBF2, ZNF432, TPD52L1, PAK1, GGCX, TLE4, FST, ARMC9, PIP4K2C, TBX3, SLC46A3, FPR1, CREB3L1, BET1L, ZNHIT6, KIF3B, TMEM230, KIDINS220, RWDD2B, AUH, PRELP, DNAJB2, TMEM87A, SRSF11, MLLT3, ARL1, PEX2, NUDT1, ARSB, SLC1A3, HACD1, SPAG6, PITX1, GAMT, C5AR1, DIS3, ST7L, IRS1, DYNC2H1, CTSK, IGFBP4, HPS5, CHPF2, ARIH2, PRSS53, ZKSCAN7, ZNF562, PKM, KCNE4, HSPA13, LMBRD1, CLN5, GRIK2, ZHX3, SNURF, GRK4, ALOX5, PARP6, PHKB, KRCC1, SCRN3, NARS1, BACE1, NFYB, FTH1, ADAM12, RECQL5, IFI30, HOMER1, GUCY2D, IQCH, FNDC3A, MXRA7, RUSF1, EMC7, RYBP, OAZ2, AQP1, GPX3, COL6A3, PNPLA2, KCND3, PRSS12, NUFIP1, INHBB, PRKD1, BCKDHB, TOB1, ELK1, GREM2, SRD5A1, FBXL18, ANAPC13, MAPRE3, LDLRAP1, ATMIN, FBXL5, MSR1, MINDY2, JTB, STAMBP, UST, SIX1, ING1, TOR1A, SMARCD3, ATG13, SSBP2, MIA3, VGLL3, GSTM1, P4HA2, LHFPL6, KDM7A, VGLL4, CD248, NPAS1, RPS6KB2, NBR1, ZSCAN18, FKBP9, SNX13, SERPINH1, TSSK2, GSTA4, LONP2, TSFM, MXRA8, TM2D3, ZNF430, LZTFL1, PGRMC1, RUNX3, PTCH1, HNMT, ADPRH, TLN2, TMEM39A, SLC25A4, HDLBP, PRRX2, CYBRD1, SCIN, SCAMP3, DACT1, TNFAIP8, MTRR, ASCL1, MORC4, POLR2K, PPIF, ALDH4A1, LAMA2, ZNF23, JHY, ZFP37, MTMR1, BMPR1A, TBC1D17, NOTCH3, STC2, UBC, ARF3, KCTD20, PGPEP1, CTAGE9, ATP13A1, SELENBP1, HEXA, FGFR2, MBD4, HSPA1A, SMG8, ELN, UROS, C3orf18, AGGF1, EPB41L1, SHMT2, FZD2, LEPROTL1, VCAM1, BRD3OS, PRPS1, PLCE1, TSPAN2, ARL4D, COL5A2, PLXNA3, HNF4A, MLYCD, THAP3, PTK7, NDEL1, RHAG, RABGAP1, IFT57, INHBA, ZNF222, TNFAIP2, SEPTIN7, CDC42EP3, GABARAPL2, PTPN3, NAXD, MXRA5, EIF4G3, CCDC91, TLX2, PMM1, FZR1, CDK20, UPF3A, ALPL, MIPEP, COG2, PEMT, POGLUT2, GAS1, BCL6, SGCD, KLF9, TRO, TFR2, TNFAIP6, ZNF230, SERPINF1, VAPB, TSC22D3, MAGED1, TRAF1, MPRIP, PNO1, ADAMTS7, EPB41L2, TM4SF5, XYLT1, HK2, KLF12, CHAC1, SNRNP27, DDIT4, IFT81, ZNF415, KIRREL1, TP53I11, PEX19, SOCS6, MEGF6, MGAM, PSMA2, IGL, PPIP5K1, TNFRSF11B, CSTA, PLN, SEMA7A, CILK1, MRAS, SIL1, XBP1, E2F5, WWP2, TECR, IPO5, SLC1A4, MKRN1, ZMYM2, ME1, LGALS8, HSF2BP, TRAF4, GTF2H1, NKAIN1, MAGED4B, KCTD12, CASD1, ATG12, SOCS5, TTC13, TMEM45A, NMNAT2, ZFP64, PPP1R3C, SPCS3, ZNF304, CCNO, P2RX7, GRIN2D, SNX19, ITGBL1, EIF5A, EML2, NKX6-1, IARS1, NME5, MYO18A, SOX11, BGN, EVC, LIN7B, COQ10B, SIK3, SH3YL1, PMF1, ZNF696, DCAF11, RASA4B, NOL10, CTH, SERF2, PLPPR2, ZBTB43, CITED2, TCEA1, ARHGAP44, SORT1, C21orf91, SCYL3, FKBP11, AMZ2, DYNC1I1, TEFM, CCDC25, PHF1, DSCC1, ZNF221, AMACR, PALLD, C1S, LRP5, RNF141, ZNF134, ELMO2, PPFIA3, TMCO1, LHPP, UBXN2B, GRAMD1B, PHYH, MAP2K3, ISCA1, CDO1, CDK5RAP2, SMIM7, SLC2A1, SPINT2, TMEM231, TTC39A, SLC6A9, ADO, MROH9, EPS8, AKAP7, MSC, MINDY3, NID2, NXPH3, GALNT11, SEPTIN4, WIPF1, GRAMD2B, TOM1, TPM1, HDDC2, MFAP3L, RDH14, CTAG1B, H2BC5, SLC35E1, INSIG2, NAALADL1, SHISAL1, CST6, EPHX1, DERL1, DYRK2, POPDC2, MPHOSPH8, PINK1, TSKU, TK2, DAAM2, MED8, LRP10, PCID2, THADA, COPS8, ADH5, NFASC, SLC35H1, VPS39, PDXDC1, ELL2, RBPJ, ZNF532, BGLAP, WBP4, DKK2, UBR2, ACAN, SERINC3, CUL7, PPP1R12A, SEC31A, EEIG1, HFE, FBXO9, ALDH18A1, PTER, TOMM7, AHCYL1, TMEM165, YBX3, H1-2, GPRC5C, CDKN1C, SLC5A12, ERBB2, CFAP410, FBLN5, NPHP4, SMUG1, NRN1, PAMR1, PGAP4, ANXA8L1, SNED1, COQ8A, PDGFRB, HSFX2, MMP24, UBE2D4, FAM168A, CHST12, SLC36A1, MAFG, HSPB7, SLC31A1, FADS3, NT5DC3, PTP4A2, PKD2, MRC2, PDHA1, FGF7, ID2, HMGXB3, NQO1, TPT1, ARNT, SNRPN, LOX, CREBL2, PSG3, TLK2, C7orf25, OSBPL2, AGAP1, TFDP2, ADCY3, RAB36, HAX1, CRYAB, STAT4, DDX50, HS6ST1, MAST3, SNTB1, DGUOK, TM9SF2, PSMC2, PHTF2, RIMS1, HOXC6, CAP2, DDAH1, FAM149B1, LAPTM4A, YAF2, TPBG, COXFA4L2, TRAF5, N4BP1, SFTPC, ZNF318, KLK2, DIPK1A, ENGASE, HLCS, GNE, ARHGAP1, AK1, AKAP11, DOCK2, RAB4A, OSBPL10, FAS, PXDN, DEGS1, SLIT3, CXCL12, NCALD, DOK5, CYLD, CSH2, KRT7, PNRC1, DOP1A, PHF20L1, PTGES, COPB2, LRP4, NDST1, FAM114A1, LDB3, ALDH3B1, C5orf15, PDE7B, CDK13, ABHD10, ADD3, MSMB, TNNC1, NCDN, TSC22D1, SGCB, CFAP69, AGRP, CNPY2, KRTAP1-1, NSL1, P2RX4, TMEM214, EGR1, CD74, IL17RC, B9D1, EMX2, CMKLR2, STAT1, TMED2, MSRB1, ADCY6, THBS1, COLGALT2, RUSC2, LCAT, PRKRA, ATP6V1H, PPP6C, ANKRA2, TMEM94, MAST2, RNF41, ADCY7, RPL31, P4HA1, DHRS7B, GALNT10, SPTBN1, ANKRD6, MCFD2, PTP4A1, PMPCB, B3GALNT1, CPQ, ACTA2, DCTN6, EYA2, PDE1C, NMB, SPARC, TMEM50A, H4C7, GPC4, TSPYL1, USP11, GFRA1, ANK2, GAS6, LITAF, PEX11A, INTS1, ATP6V0B, SLC6A6, CYB5R3, GPC1, WNT5A, MPP2, UBXN6, NR3C1, IQSEC1, NSF, HEPH, C4BPB, C2orf42, BBS4, PENK, TRAM1, SORBS2, CHST15, TMEM208, LACTB2, ANXA11, PPIB, ZSWIM8, RWDD1, POLR3C, MYCBP2, HDAC4, BHMT2, POU2F2, HIVEP2, NFIX, OSTM1, ENDOD1, DHX40, SYK, KANK2, PDZRN3, LY6E, LRRC15, AHDC1, THY1, ACYP2, MCUR1, MPC1, EXT2, VEGFC, STARD5, FOXC1, SUMO1, TTC3, POLR2J, EDEM1, CNGB1, SMO, CEMIP, FARP1, PYCR1, COMP, ANKH, GPALPP1, POMP, PCGF1, NCKIPSD, ZNF24, CLTCL1, PTS, DNAJC6, ZNF625, CDR2, SLC39A6, DNASE2, SUPT7L, CNKSR1, IRS2, NFATC4, MAP3K7

Column: OTT-6-447-S4.xml.xls-t-test_p-value_threshold_0_05-Unnamed_78
Caption: Health. The fold changes of genes that were upregulated in cancer are also reported (**Supplementary Table 4**)  The fold change of genes that were upregulated in cancer
Genes (1419): TNFRSF25, FBP1, RIOX2, DCPS, TMT1A, AGFG2, EYA3, NLK, ANK1, SLC43A3, NOMO2, SEC14L2, CALU, INF2, ARAP1, KCTD15, TRAPPC2L, FTL, ISG15, DCAF15, GOLGA2, RPA1, SHOX2, CTSE, KIR2DL4, SOCS1, IL1R1, CHD4, FLII, CDH7, DDX18, SBF1, STBD1, EIF2AK2, CLEC3B, MRPL17, ADISSP, PSMD10, UBA52, NOP56, FLNA, PTPN6, CYBA, EFEMP1, WDR1, TRAF2, NOP16, FASTKD4, ATP5MC2, PRCC, DUT, LSP1, PREB, IRF3, ATG9A, ESRRG, HOXA10, STRADA, PTGS1, NDUFV1, CTSD, PPP4C, TARBP2, ATP6AP1, GATD3, UROD, RASA4B, ABCB1, TSR2, HCLS1, NMT1, GNB2, CSRP1, ACADS, NOX5, PPP1R7, GLRB, COX4I1, DNAJC10, TBP, CPT2, PRKG1, MRPL4, HLA-DRB5, RACK1, COMT, SNRNP70, NFKB2, OXLD1, TIMM13, PIM1, FLAD1, MSN, PTK2B, TMEM115, H1-3, SEMA3E, SMARCA4, TFPT, H2AC15, CAPN11, CLIC1, WIPF1, UBE2G2, FGFR2, OS9, WBP2, LGALS2, WDR46, TAF15, LILRA6, ADGRG1, PEA15, HMBS, APOL1, AGPAT4, SF3A1, THOC5, BOLA2, MGRN1, AKIP1, ILF3, PLCH1, LAG3, FAM20B, BAZ2A, EIF4EBP1, AKAP1, SLC39A14, MPZL1, PDCD6, GIT1, PAGR1, CDIPT, MBOAT7, TBC1D5, MFGE8, PSMC3, STOML1, SLC66A2, FADD, KCNQ1, PYGB, TRIM28, BORCS8-MEF2B, ZPR1, BOLA1, IFITM2, THRA, MLST8, KPNA1, PRPF19, RPS9, RETN, HSPB1, NAPA, TUBB2A, INPP5D, LGALS8, TNFSF10, TPCN1, MAST4, ABCC10, CNOT4, HSPD1, VPS72, ABCC2, SMO, KCNK3, SLC4A2, RYK, NBAS, GMPR, CLCC1, PKN1, PI4KB, RER1, GRB2, HNRNPUL1, GAPDH, VDR, TLK1, CPSF4, CD36, IFITM3, PA2G4, C9orf40, H4C3, PSD4, PUS1, CFLAR, CCT3, EXOC7, DDX56, BCAT2, CD151, HNRNPUL2, PLCD1, PLXND1, PKP4, ANXA11, SMARCB1, ARPC4, CLOCK, CNOT9, LILRB3, SERPING1, PEX11A, SULT1A2, ME2, IVD, RALY, DSC3, S100A6, TUBG1, EIF4B, RETREG2, SLC12A6, SF3B2, NDUFC2, CCND2, LILRB5, GRN, ATP5ME, ADAR, PREPL, CTBP1, ATIC, SNTB2, SSR2, PTP4A3, MAP2K2, MRPL41, POLR2H, HS1BP3, PNPLA6, SHFL, H3-3A, MIF, NSFL1C, F2RL1, NSD2, LAS1L, LSM3, ILK, COX15, BAG6, ATP6V0A1, OBSL1, PTCH1, GLYR1, ZYX, DOHH, EPRS1, KCNE2, ELOB, RREB1, VAPB, ZMAT5, LARP4B, R3HCC1, MKKS, SNURF, CLCN4, CNTNAP1, SORBS3, APEH, LAMP1, PAH, PCK2, MADD, PEPD, ZNF862, GCHFR, HABP2, MEOX2, SQLE, CCNL2, POLR2J2, COA4, GPX4, POLD2, MTARC2, ACY1, PRDM2, CAPNS1, ZNF385D, IGF1R, OTUB1, GPX1, ERP29, MRPS34, HNRNPAB, EIF5A, NFATC2IP, C2orf42, NFE2, CDK13, WDR45, SNF8, MAP7D1, PNPLA2, LPCAT3, PFKFB2, GPATCH4, RDH16, ITGA5, MAPKAP1, HACL2, FLOT2, ATF6B, TMEM63A, FKBP8, SMARCC2, KAT6A, TAPBP, ZNF696, GET3, BACE2, ECH1, NHLH2, CLU, AIP, TIMP1, UBTF, ZCCHC4, ENOX1, PDZK1IP1, CAVIN2, NDFIP1, HBS1L, CCR1, NCBP2, NIPAL3, CHI3L1, TBC1D9, ELAVL1, IPO13, EDA, CBX6, RAD23A, MYG1, POLR2F, MGLL, KCTD2, DDA1, NDUFB6, FAM50A, PPIB, MEX3D, MRPL28, CNPY2, NFE2L1, SNX17, PAM16, PDPK1, R3HDM4, PALLD, YBX3, STARD7, RHOT2, GTF2I, MPST, DCTN3, TUBB2B, PIP5K1A, LXN, EXOSC5, RUNX1, INTS5, CHST10, NUCKS1, HMGXB3, TXN2, CD7, NDUFC1, KCNAB2, ARID1A, ATXN3, TPGS2, ACIN1, ELMO2, HNF4A, REEP4, SAMD4B, HLA-C, ATPAF2, ARHGDIB, DHX16, RAC1, ACTR1A, CHMP2A, SERF2, CLIP3, DCBLD2, LAIR1, URI1, MRPL49, JRKL, AIMP2, CSTF2, UBE2M, GCNT4, DDX41, ICAM2, NAGK, B9D1, TM9SF4, SDF4, PCM1, MEF2B, CLPTM1, USP20, KMT2A, DESI1, AVPR2, TMEM80, PLAU, PSMB2, FAF2, KCNMA1, STAT6, REX1BD, C1orf115, MAT2A, RPL36, ABCB4, MPIG6B, PAXIP1, CDK2, COPS6, MRTO4, THADA, IDH3G, HOXB5, SLC25A37, NUP210, SIGMAR1, PMVK, PRUNE1, LETM1, LAPTM4B, DEF6, CAD, BCR, MRPL20, ELF4, GSS, PTGES2, SPINT1, CNPY3, MTDH, NUDC, MRPL46, DAG1, VOPP1, DOLK, APOC1, RPL27A, NIPSNAP1, HNRNPM, RBMX2, APRT, ARHGAP22, ST6GALNAC4, LRP1, CYB5A, ICAM3, MEN1, GRIA3, NUP98, ABHD11, RING1, TUFM, RPL10A, HSPA8, ARHGDIA, ZNF671, HIPK2, CARM1, STX10, AMZ2, NDUFA8, AKR7A2, SYMPK, IGFBP5, SERBP1, CHTOP, TRMT1, PLLP, CBFA2T2, FHOD1, KLC1, FKBP2, DENND10, KNG1, QTGAL, HLA-DRB1, ALDH5A1, GPLD1, POLR2I, CDK5, SCARB1, HNRNPC, TBC1D2B, MAX, VPS39, FUT2, AAMP, CD74, SRSF3, RPLP0, RAB8A, CTDSP1, RAB3IL1, ALDOA, NDUFS2, PNPO, PLOD1, STUB1, XRCC6, PIEZO1, SLCO1A2, MIEF1, RPL8, MTA1, PRPF31, LAMTOR2, HNRNPU, CREB3, RFX5, MYDGF, MYBL2, PTK7, GTF2F1, COG4, THTPA, SLC29A1, TMEM204, GLG1, POLL, PLOD3, AARSD1, KCNK5, NFATC1, PLCL2, COIL, CCS, IGFBP7, ZNF576, TP53, HBA2, HTR6, COX17, PSMD2, AP2M1, CHMP4A, STAT5A, KANK3, TPI1, EMP3, PARVB, RPS2, LAMA4, HK1, KLF1, BAG1, SMAD3, TRIM27, PCYT2, ALDOC, FHL1, GGA1, SNAP29, COL9A3, HDLBP, TEX261, VTI1B, FAH, LMO3, TRMT2A, IRAK1, IL6ST, PFDN6, EXOSC4, HLA-DRB4, LAP3, ASB8, CCHCR1, RHAG, LTBP4, USP4, CAPZB, GNAZ, RCC1L, MUC1, NOL12, YIPF2, MYL6B, KRI1, MYO9B, CCT5, VEGFA, H2AZ2, POGLUT1, MLC1, PRPF8, RAB11B, PSMD4, UTP14A, CTNNBIP1, INPP4A, PVR, PAK4, H4C5, H4C2, ACAA1, SFSWAP, SLC19A1, TMEM161A, APBA2, TRIB2, DTX3, DALRD3, TRMT61A, ERAL1, PRR16, MOSPD3, SDHD, TRO, SLIRP, PAX2, TMEM259, CARS1, LIG3, EGLN2, SREBF1, WDR13, KCNG2, PTPRN2, NFIC, PPP6R1, ITPKC, LYL1, ATP6V1G2, MRPS12, AKR1A1, MRPS16, FKBP6, DPM3, IFNA8, DDX49, CENPB, SLC26A2, BAHD1, FKBP4, F12, GYPA, ZRSR2, PCID2, PSMD3, NR1D1, ARF3, POP5, NEBL, LSM4, PSMF1, ADD2, DNAJC4, MRPL15, RPS15, BCL7A, RPL3, PPP1R13B, NDUFB8, ANXA10, RAP2A, IL2RG, ACLY, NPAS1, TOR1A, PPP1CA, FPGS, MPG, MRPL11, DGLUCY, SMARCE1, TLN1, FZR1, TNXB, PFDN2, HIRIP3, DAXX, ISG20, LDB1, SLC30A5, DCAKD, CDK11A, ADCY10, TECR, NDUFS7, POLR2J3, EOLA2, USB1, USP11, SF3B3, PSMB4, RPL13, PSME3, SOX12, IL12B, PQBP1, IL27RA, DPM2, CDC37, CYC1, RANBP1, TSLIG3A, DCTN1, ARPC1A, GPX5, TRMT112, SLC48A1, UBE2V1, MIOS, PKM, POU3F1, MEA1, ATF5, ELOVL1, PFKP, TXNDC15, VWF, CFH, SEC31B, COASY, DDX23, ITIH3, DNPH1, HLA-DRB3, TGIF2, DHX34, PSAP, NAP1L4, ZNF674, RASA4, FKBP11, ALS2CL, EIF3I, SGSM2, UBE3A, UBL5, MZT2A, HYPK, MRPS7, MIS18A, HBA1, EDF1, ZFP36L2, TGFB1, NOLC1, RPS5, IKZF1, EWSR1, AGGF1, UBAP2L, RBM10, RPLP1, MLEC, BMP8B, RANGAP1, OAS1, DDAH2, ELAC2, NCKAP1, RNF41, MZT2B, TOE1, ALAD, TPD52L2, UPP1, KDM1A, PPDPF, GGA3, BCL2L1, PDIA5, NDUFS6, IKBKE, SKP2, SIX2, AGBL5, MRPL24, CREB1, STXBP2, PLEKHO2, TNFRSF1A, TGM2, FBXW4, NME1, WDCP, PTMS, H1-2, CARS2, STAT3, DPH2, GIGYF2, ACTB, SIVA1, EIF3G, NDUFB7, EEF1D, CCDC28B, KCNH2, PAX3, IFI35, RAB5B, UBE4B, SLC15A2, FGF2, PMPCA, CHMP1A, PSENEN, ARHGAP35, NFATC3, RPL18A, ATP1A1, STOML2, CIB1, CYB5B, ANO10, TMSB10, SELPLG, HK2, BLVRB, BAX, UBA1, SLC7A1, SDHC, HRH1, MAP2K5, LMNA, VPS33A, BAG2, ATP5MC3, PDCD11, SCN5A, HAGH, LSM6, RBMS2, CPSF1, POP7, SPTLC2, PEDS1-UBE2V1, PAFAH1B3, MFNG, SLC43A1, YIPF5, GIPC2, KIF22, FEN1, SNCA, AP2B1, ENO1, CDK2AP2, FAM193A, WBP1L, KHSRP, CLCN1, ARF1, SSR1, EMC9, TCEAL2, LYPLA2, SAFB, SELENOW, TAP2, REPS2, CDK10, HOXA11, COCH, TAS2R16, SAP30L, DHRS7B, ORMDL2, EGFL8, ANAPC5, ATP5MF, PNN, ILKAP, NPRL2, PRDX2, LIMD1, TERF2IP, FMO3, SCRIB, POLR2G, NME4, TESPA1, FAAP100, UCHL1, CLN6, POLR2J, CLTB, DDT, SNRPD3, GSE1, NUP50, STAT2, PBXIP1, ATP5IF1, EPHB2, SERPINB6, UBE2L6, RFXANK, GSDMD, DDX39A, ATP1B2, FKBP9, SAC3D1, DCT, HUWE1, BCAP31, FZD1, TPM1, MCAM, KCNJ8, ANKLE2, NHP2, GSTP1, SDHA, B3GALT4, TPO, ARFGAP2, LMO2, HAX1, NDUFS8, SIPA1, NOMO1, GCN1, NET1, TIMM10, GRK3, SPN, COQ4, SYNCRIP, BSG, DUSP21, TCF25, NAP1L2, IMP4, RPL18, LAMTOR5, ZNF384, SART3, RHD, GSTM2, MDK, ZNF665, GUCY1B1, RNF187, PLPBP, FLOT1, ARPC3, NT5C, RNH1, RGS14, CYREN, CAVIN1, PTPRJ, ABCD4, RRAGA, CDK4, DDRGK1, THRAP3, STAT5B, PTAFR, PRMT1, CAMKK2, IQSEC3, WIPI1, GNAI2, TRPM3, ACOT7, MAP4K1, ABHD2, SZRD1, LRCH4, COA3, PTPRCAP, TLE3, DCLRE1A, CAPN1, JRK, EOLA1, DDX24, LEPR, APOL6, AKT2, TRHDE, ENTPD2, TECPR2, SLC49A3, COG7, MACIR, PEBP1, IFIT2, AGPAT2, NUDCD3, CROCC, DOCK2, ZNHIT1, BBLN, HMGB3, RAB5C, HOXB6, CRISP2, ZNF174, SHMT1, NCBP1, FCGR2A, PDXK, ZMYND8, HSP90AB1, GLRX5, GDE1, NBL1, SEMA4D, VPS28, SCAP, CNOT2, TRIP6, SRM, EGFL7, EBNA1BP2, DHX30, PDAP1, SYDE1, TRIM29, KPNA6, TMF1, OAZ1, TLE5, MSTO1, PRKAR1A, SLC22A17, FOLR1, SYNJ2, PSMB5, BMAL2, FADS2, EPPK1, PTPN1, PBX2, PGLS, PRMT2, DAD1, PSMA7, PTPRS, ATP6V0D1, CA4, RPP25, UBFD1, PPP1R10, TSPAN5, EIF4G1, GOLGA3, VPS16, GSTZ1, PRMT5, G6PC3, APMAP, FXR2, BAD, B4GALT2, POLD4, HRAS, GM2A, CCT7, GSTM1, HNRNPF, CTDSPL, DGUOK, MPV17, RAC2, FGFR1, SHARPIN, TNK2, SLC9A1, PPT2, CD68, HPCAL1, SOD2, HLA-B, GLP1R, H2AX, MAGEL2, EBP, MTAP, EIF3B, PIAS4, HLA-DRA, RNF24, FAM47E, CD37, SLC1A5, LY6E, SNRPB, SIRPA, SGPL1, YWHAB, PML, NAGPA, NDUFA10, ZNRD2, TMEM177, HNRNPR, CSN2, YARS1, ALDH1B1, LMNB2, SNTG2, NIPA2, ALK, OGDH, ATP2A3, PGAM2, C6orf62, DLGAP4, TBCB, ITGA6, G3BP1, SYT11, SNRPN, LUC7L, ITGA2B, EDEM2, TAF9, FAU, HLA-G, UBAC1, PHB1, UROS, NCOR2, XK, SLC37A4, PIP4K2A, SLC2A5, DNAH3, TM9SF2, TOMM22, HMGA1, CIDEC, CORO1A, CBR1, STEAP3, CKAP4, CALM3, GRHPR, CERS2, MATK, ICAM4, H6PD, NCR2, NLE1, BOLA2B, SOS1, CHMP6, PGD, DEXI, TACO1, GADD45GIP1, FOXRED2, VAC14, RIC8A, RPL28, MYC, SGTA, SEC24C, MGAT1, RHEB, H1-4, INTS14, NONO, CHAF1A, MRTFA, C11orf24, CLN3, COMMD4, TGFB1I1, PRKD2, TBXAS1, CSTF1, NXN, MRM2, METTL13, PSMB6, UBE2L3, COPE, SMG7, SZT2, LHFPL2, DENND2D, PFN1, NUBP2, NME2, NAB2, WDR74, KIAA0930, CEBPE, BANF1, NDUFA13, RIN3, MRPS18A, AHCY, HDAC7, GPS1, GNAS, FIS1, FSCN1, NPPB, TP63, PI4K2A, ZKSCAN4, NID1, FKBP5, TUBA1B, SRRD, MAP4, UBR4, SPTLC1, UBA7, APLP2, SLC35E2B, ESRRA, BOP1, PSMC5, TXNIP, PSMD13, NOMO3, TRAPPC4, COX8A, TRAPPC6A, STARD3, SLC5A2, RPL29, TMEM214, FMNL1, ZER1, SUMO2, LIMD2, MED12, PELP1, TAL1, DCAF7, IMPDH2, UBE2I, CTSA, NOC2L, TUSC2, LMAN2, TUBA1C, MRPL12, H2AC13, NME1-NME2, NUMA1, NUCB1, VANGL1, ARIH2, TRPC3, CDK11B, YY1, MED16, UQCRC1, CR1, SLC25A22, TOR1B, HBB, CHL1, CCDC22, GP2, STAT1, DKC1, AKT1, KPNB1, BLVRA, HLA-F, HMGB1, PLCB2, SORT1, MYL4, C12orf43, PRKAR1B, POLR2E, MAP3K11, PXN, RUVBL2, C1orf216, SCD, HMG20B, ABHD14A, TM7SF2, FIBP, SEC61A1, TUBB, VCP, POLR2A, BCL11A, COQ9, SCAMP2, THSD7A, TPP1, ETFB, PKLR, CREBZF, CLPP, EHD1, SLC2A4RG, SRI, GFUS, RPL35, BRD9, EIF3A, PIN4, RPS19, PCBP1, EIF3K, ECI2, FUCA1, MFN2, ANP32A, HBD, GALNT2, PIH1D1, COX5B, TFAP2A, SMPD1, MINK1, LSM7, CASC3, TYK2, EHD2, RNF31, TP53I3, PLEKHJ1, STIP1, CPNE1, HSBP1, KLHL12, TRAPPC12, MYH9, ACADVL, RABAC1, IDH2, BST2, BLOC1S1, ATP6V0E1, TBC1D13, PGAP4, ZBTB18, CTDP1, TUBG2, FBL, CA5B, KRT2, HSPA4, NARF, IL4R, DCXR, PDK2, PDE6D, FYB1, LPCAT1, AK2, PFKL, GRAMD4, ELK1, PPP1R14B, HDAC6, TEX264, ACAA2, ETNK2, CAST, C11orf68, COX6B1, CNN2, NEDD8, RHOC, POLR3D, KLHL22, CYP2C9, SNRPD2, ROCK2, EXTL3, MYH10, EVL, APOBEC3C, SLC16A3, TRIM14, BLTP2, GTF2A1, KIF21B, CALR, GANAB, TK2, UQCC1, ITPA, TALDO1, ADD1, PTOV1, FDPS, TTLL12, RRBP1, CDC20, CD81, FTH1, MTSS2, GMDS, WNT2B, GP1BA

Column: OTT-6-447-S4.xml.xls-t-test_p-value_threshold_0_05-Unnamed_80
Caption: Health. The fold changes of genes that were upregulated in cancer are also reported (**Supplementary Table 4**)  The fold change of genes that were upregulated in cancer
Genes (767): PBX1, RNF41, DNAH17, JRKL, LDLRAP1, ATP5MC2, TSR3, SMAD5, SERPINH1, MLEC, DCTN1, PFKM, ATP6V0D1, ZNF239, PFAS, NUP188, CEP250, IKZF1, MAP1B, FTL, GAGE2D, SULT1A2, NELL2, KCNB1, PKN2, UGT1A1, ALOXE3, NUP210, SNRPD2, TCAP, GSTM1, TNPO2, GAGE1, CCDC28B, GLRB, GAGE2A, SLC7A1, LRBA, CHMP2A, YIPF5, MR1, AKR1C1, NPHP1, CD4, GALK2, KDM4B, DGKB, KLHDC10, TH, KMT5B, PLEKHO2, UGT1A4, GAGE7, HERC4, MUS81, ITPA, SEC24C, SNX13, RPLP0, TUBA1B, INTS1, SERF2, SLC16A3, WWTR1, PON2, PSMB4, CAMKK2, GDPD3, FHOD1, SFSWAP, ZSCAN9, TBL1X, SH3BGR, PHKA2, SCRG1, CC2D1A, GAGE12C, EHBP1L1, DDRGK1, CPM, FA2H, MFSD2B, ERMP1, PYGB, MED25, RPL29, SULT1A4, CTSE, FGF14, AUP1, ZNF710, GPR161, EZH1, NAPA, GARRE1, MRPS7, XYLT2, YBX1, PPP1R10, SNAPC3, MAGEF1, PTK2B, STOML1, H1-4, BTN3A2, APEX2, CHKB, NOTCH2, PPP1CA, PNPLA6, PPWD1, GAL, COMT, EHD2, P2RX5, LUC7L3, RASSF9, FKBP1B, DUSP7, NIPSNAP1, SYNGR1, MED18, ENTPD6, ADORA2B, TMED3, OSBPL2, RNF31, EIF5A, COMMD4, PNN, CSRP1, ITGA2B, NET1, STARD3, C8orf33, TRIM32, ABCF3, KRIT1, PPP6R1, POM121, NPAS2, RBMS1, GON4L, PEX12, CCDC51, RPL8, CIITA, ERGIC2, PTPN13, PSD4, SSTR5, CARD14, ZNF780B, HMG20B, CCT7, NDUFB7, LRP8, CCL8, LEPR, MTERF1, NACC2, PLCB3, AGGF1, UGT1A9, ZNF638, DDX17, EXOSC4, TRAPPC14, LDB1, IL1B, FDPS, MON2, MACROH2A1, L1CAM, CHST4, MAT2A, HOXB5, CARM1, PLEKHM2, LAMB3, SMAD3, CLCN2, EPM2AIP1, MYO1A, RAD23A, KIAA0930, FKBP2, GTF2A1, LYN, CACNA1C, NPY5R, RPL17, TAC1, AP1B1, DHX34, HLA-C, CLDND1, CUL3, TIAM2, THOC6, CNPY3, TRMT1, ATP2A2, SP100, TXN2, ITFG2, GART, PILRB, GTPBP6, RCC1L, SMPD1, RDH16, H2BC5, CXCL12, SF3B2, STK38L, SMG9, MMP11, TMED1, ABCB6, BAZ2A, PRMT1, LDAF1, SCD, SKP2, LPCAT4, EPN2, PLXNB1, SNX1, GAGE12G, AURKAIP1, AKAP10, ATPAF2, CIZ1, TAL1, BAHD1, SCN11A, NONO, ARPC1B, ATP13A1, ILKAP, PRKCD, ZC3H7B, BAG6, CCNL2, CYP2B6, RECQL5, TNFSF18, VEGFA, NAB2, MTSS1, ADAMTS6, KSR1, CHST2, RPS15, IL27RA, GSTP1, CBR4, POLR3G, ZNF362, HTR4, STC1, SLC12A6, SERBP1, DNPEP, MRPL4, P2RY1, TAF1C, CTNNA1, LARP1, RETREG2, EMC6, OPRK1, COL18A1, GIMAP6, TPM1, CIB1, SLC25A4, TP53I3, EWSR1, OXLD1, APOL1, LRCH3, UGT1A6, SULT1E1, KIAA0753, DNAJC11, HLCS, SIK2, CFH, PDPN, KMT2A, HEATR1, NOL6, KEAP1, TUBGCP4, DECR2, PDZK1IP1, DCUN1D4, RPL18, SELP, TXNRD2, MYG1, VCAN, CHRNB4, SLC48A1, HILPDA, NBL1, COPS7B, FST, WDR45, INPP5D, MTA1, LIG3, DAZ4, MEAK7, INTS5, SLC22A17, ERCC3, LMO2, NCAN, RBM5, CCND1, NUCB1, NSD2, HLF, SNRNP200, EMP3, OAZ1, AIP, HRAS, DOLK, BLOC1S1, COX4I1, PRKCSH, REC8, SRSF5, TUBD1, BCAP31, GTPBP3, PARG, TIAM1, SLC19A1, PDE4DIP, PCDHGA3, RARS1, SLC25A12, RIC8A, LSM4, B4GALT2, TOR4A, GAGE12E, MED12, BST2, FUS, SLC25A28, UST, CISH, RPL10, ACADVL, ABO, CA5B, GATA2, R3HCC1, PIM1, PCGF3, COPS6, KCNC2, ANKZF1, MAP2K4, SDHC, JRK, TBC1D2B, GAGE12H, PHB1, RAB35, ADORA1, CADM1, CLU, SULT1A3, PUM3, TRAF3, FABP2, DNASE1L1, OGT, CLK2, STX2, NPAS1, PCM1, APBB1, ERN1, CRYBG2, TFB1M, GCHFR, ZNF175, EIF2B5, RSRP1, PUS1, SERGEF, ZNHIT1, GHR, CHGA, TRAPPC6A, ANK1, PEX16, RPS2, RBM6, TSPYL2, TXNIP, MARCHF1, EDC3, RPS9, SH2B1, TMA7, RIN3, PPIC, NDUFA13, IFNAR2, GNL3, WDR91, MFN2, GIPC2, ARHGEF11, EFEMP2, DNAL4, POLR3D, LRCH4, MISP, PRH1, PIK3IP1, UFL1, NSUN5, PSMD3, FNDC8, RBM19, TUBGCP2, ZNF771, UNC45A, C1QA, OBSL1, AGPAT1, ENTPD5, ATP5MC1, RGS7, ZNF45, FNTB, TFCP2, RHCE, PABPN1, ACACA, RRP7A, MAGI1, FAU, CSF1, DBT, SYMPK, SLC25A11, BCL2L2, UGT1A10, F2RL1, TUSC3, CACNA1F, MPL, DOK5, PUM1, REX1BD, NOP56, ABCC5, CD2BP2, GPHRA, POLR2F, TRIB2, AGTR1, LARP4B, PAMR1, ZNF862, AFF2, SIGMAR1, UGT1A8, GAGE2E, KCNMA1, PIEZO1, KANK1, XRCC6, HYPK, CDK10, GAGE4, RAC2, KCNH2, HLA-B, ZBTB6, AAMDC, CLN3, CBY1, MYH10, MSLN, POLR2E, ACOX3, IFIT1, HNRNPU, SIM2, HTRA2, CCS, MCM7, FGF20, PRH2, GPHRB, PIGO, AGRN, ICMT, NT5C, RNF220, FZD1, UROS, LUC7L, HSP90AB1, PFKFB2, LGALSL, GAGE12I, ZMYND8, NUMA1, VAPB, FZD10, XPO7, CSTF1, SLC66A1, CD1C, ZBTB38, SELPLG, PLEKHJ1, BRD7, CCR8, FANCA, TIMP3, GOLGA8B, SNRPC, RPA1, GUK1, ACTN4, CLPB, QTRT1, GAGE5, CAPN1, PHF1, ADARB1, SLC25A6, HHIPL2, MECOM, ARID1A, PCDH9, GAGE2C, VPS37B, PFN1, PCYT1B, UBAP2L, PI3, NUP98, SNX17, HNRNPAB, SMUG1, ATP6V1G2, ZIM2, MAST3, SOCS3, EIF3G, CDK5RAP3, G6PC3, NDUFS8, VSNL1, ATG9A, SOX1, TSPAN6, PGAP4, IARS1, PAK4, GAGE12J, STX10, MSL3, RPL18A, DUS1L, YIPF2, MED20, CLCC1, OR6A2, STXBP2, HIRIP3, PPIE, STK25, UBTF, GATA1, GLYR1, CYP2C8, STOML2, EIF1, TMF1, GAGE12D, WSB1, GPC5, BTN3A3, SMG5, MRTFA, PTP4A3, KPNB1, MYC, SLC17A5, DAZ1, NPPA, CX3CR1, CAV3, RGS16, S100A4, STAT3, CSNK1E, LGALS7B, RNF24, NKX3-2, ZFP64, RMND5B, WDR74, ZNF133, PSAP, DYNLT1, PIK3C2A, PRKAR1B, KLK5, MRPS18A, IVD, ATP2A3, ATP5IF1, POGZ, ARHGAP22, FAH, HMGA1, CMKLR1, HEMK1, PPP1R2C, ZNF532, U2AF2, TSR1, PAFAH2, HLA-DRB4, TTR, DZIP1, AP1G2, PRR5, TRIP10, WDR59, COA4, HOXB8, AAAS, TFR2, ACAP1, ZNF141, CHTOP, SCAMP3, CBX6, GOLGA8A, PRPF8, FUT1, NTNG1, TCF20, CDK5RAP1, CDC14A, DST, GLRX5, PTPN1, DAZ2, DAZ3, TMEM140, ZNF324, INPP5B, ZFP36L2, ARHGAP26, AKT2, ITGB3, NEK3, WIPI2, ZFP36L1, SYNRG, MUC1, GRIK5, FAM193A, GAGE12F, EPHA3, HNRNPDL, RORC, SDHAF1, HSPBAP1, SIVA1, PEX14, UQCC1, ELMO2, SH3BP2, RPL5, ZNHIT2, CTDSPL, ATF6B, ZNF780A, RBFOX2, NUP62CL, ALDOA, GAD2, FSCN1, FKBP5, CIAO1, SNRNP70, SOX12, BMP5, PGGHG, BMP2K, KIF26B, ENSA, CYC1, CRELD1, INTS14, APPBP2, SH2D1A, CTSA, HECTD4, SERPINB13, TMEM161A, LDHAL6B, H4C3, SLC29A3, SMARCC1, SCARB1, AGFG1, ARHGAP1, PXMP4, FUCA1, NEU3, ARL2, SLC9A8, RNH1, SF3A1, KCTD2, PC, VPS28, DCAKD, ERBB2, GPS1, HPS1, RABGAP1, PREPL, AXIN1, CD59, IL1R1, GAGE6, PHKG2, KCNQ1, DCAF8, CKAP5, SNAPC5, ARG2, LAMP1, PCDH11X, LGALS7, MAN2A2, SEC14L4, GSTM2, SRSF2, FAM222B, PLA2G5, GAGE8, MAP7D1, DCTD, TMEM147
